Paper: PMC5088522 (part 2 of 2)
Source: Rummagene, which extracts columns of genes from supplementary tables. Genes are given as human symbols even where the study used another organism, and not in the table's order.

Column: 12864_2016_3062_MOESM2_ESM.xlsx-2298g_20005i-Gene_SYMBOL1
Genes (1618): AAAS, ABCA9, ABI2, ABI3, ACADS, ACIN1, ACOT2, ACTA2, ACTL9, ACTR2, ACTR3, ACTRT1, ACTRT2, ACVR1B, ADAM18, ADAM30, ADAM8, ADAMTS1, ADCY7, ADGRA2, ADGRF5, AEBP1, AEBP2, AFG3L2, AGAP4, AGAP9, AGR2, AHSA1, AIF1, AKAP10, AKT3, ALG11, ALOX5, ALOX5AP, AMY1B, AMY1C, ANG, ANHX, ANKRD49, ANKRD60, ANKZF1, ANLN, ANTKMT, ANTXR2, ANXA8, ANXA8L1, AOAH, AOC3, AP1M2, AP4B1, APBB1IP, APOBEC3G, APOL3, AQP12A, AQR, ARCN1, AREG, ARF6, ARHGAP11A, ARHGAP11B, ARHGAP25, ARHGAP30, ARHGAP4, ARHGAP45, ARHGAP9, ARHGDIB, ARHGEF1, ARHGEF15, ARHGEF16, ARHGEF17, ARHGEF35, ARHGEF39, ARHGEF5, ARID1A, ARL11, ARL17A, ARL3, ARL6, ARMCX1, ARMCX3, ARPC1B, ARPC3, ARRB2, ASF1B, ASPM, ATAD2B, ATAD5, ATF2, ATG16L2, ATP13A1, ATP1A2, ATP2A3, ATP5F1A, ATP5F1B, ATP5F1C, ATP5F1D, ATP5MC1, ATP5MC2, ATP5MC3, ATP5ME, ATP5MJ, ATP5PB, ATP5PD, ATP5PF, ATP8B1, AURKA, AURKB, B2M, B3GNT3, B9D1, BAIAP2L1, BARHL2, BATF, BBS1, BBS4, BCL2A1, BCL6B, BCLAF1, BEX3, BICDL2, BICRAL, BIN2, BIRC3, BIRC5, BLK, BOD1L1, BORA, BPIFA3, BPY2, BPY2B, BRAT1, BRIP1, BSPRY, BTAF1, BTBD8, BTF3, BTK, BTLA, BTN3A1, BTN3A2, BTN3A3, BUB1, BUB1B, C10orf120, C16orf54, C1QA, C1QB, C1QC, C1QTNF7, C1R, C1orf162, C2, C20orf173, C3AR1, C3orf18, C4B, C6orf132, CACTIN, CALD1, CALU, CAMSAP2, CAMSAP3, CAP1, CAPN15, CAPZA1, CARD16, CASP1, CASP10, CASP2, CASP8, CASQ2, CASS4, CAV1, CAV2, CBLC, CC2D2A, CCDC124, CCDC182, CCDC70, CCDC74B, CCDC85B, CCDC88B, CCER1, CCL22, CCL3, CCL3L1, CCL4, CCL4L2, CCL5, CCM2L, CCN2, CCNA2, CCNB1, CCNB2, CCNE2, CCNF, CCNK, CCNT1, CCNT2, CCR1, CCR2, CCR4, CCR5, CCR6, CCR7, CCT4, CCT5, CCT7, CD163, CD180, CD19, CD1C, CD2, CD226, CD247, CD27, CD28, CD300A, CD300C, CD300LF, CD33, CD34, CD37, CD3D, CD3E, CD3G, CD4, CD40LG, CD48, CD5, CD52, CD53, CD6, CD68, CD69, CD7, CD74, CD79A, CD84, CD86, CD8A, CD8B, CD93, CD96, CD99L2, CDC16, CDC20, CDC25C, CDC42BPG, CDC42SE2, CDC45, CDC50B, CDC6, CDC7, CDCA3, CDCA5, CDCA7, CDCA8, CDCP1, CDH1, CDK1, CDK12, CDK13, CDKN3, CDS1, CDT1, CDY1, CDY1B, CDY2A, CDY2B, CEACAM21, CELA3A, CENPA, CENPE, CENPF, CENPH, CENPI, CENPK, CENPM, CENPU, CEP120, CEP135, CEP55, CEP78, CETN1, CFAP36, CFC1, CFH, CFTR, CGAS, CGB2, CGB5, CGN, CHDH, CHEK1, CHERP, CHFR, CHMP4C, CHST10, CHST12, CIITA, CIP2A, CKAP2, CKAP2L, CKMT1A, CKS2, CLASRP, CLBA1, CLCA1, CLDN7, CLEC10A, CLEC14A, CLEC18A, CLEC2B, CLEC2D, CLEC4A, CLEC7A, CLIC2, CLIP3, CLK4, CLPS, CLSPN, CNN1, CNOT1, CNTNAP3B, CNTRL, COL1A1, COL1A2, COL3A1, COL4A2, COL4A4, COL5A1, COL6A1, COL6A2, COL6A3, COPS7B, CORO1A, COTL1, COX4I1, COX5B, COX6A1, COX6B1, COX7B, COX7B2, COX8A, CPA3, CPED1, CPSF7, CR1, CRB3, CREBZF, CRLF3, CRTAM, CRTAP, CSF1R, CSF2RA, CSF2RB, CSF3R, CSK, CSNK1G2, CST7, CST8, CST9L, CT45A1, CT45A2, CT45A3, CT45A6, CT47A1, CT47A10, CT47A11, CT47A12, CT47A2, CT47A3, CT47A4, CT47A5, CT47A8, CT47A9, CT47B1, CTAG1A, CTAG2, CTAGE15, CTAGE8, CTAGE9, CTLA4, CTNND1, CTRB1, CTRB2, CTSS, CTSW, CWC22, CWC25, CXCR1, CXCR3, CXCR4, CXXC1, CYBA, CYBB, CYCS, CYLC1, CYP2C18, CYTH1, CYTH4, CYTIP, DACT3, DAZ1, DAZ3, DAZ4, DBF4, DCAF17, DCN, DDR2, DDTL, DDX17, DDX24, DDX39A, DDX3Y, DDX50, DDX55, DEF6, DEFA1, DEFA3, DEFB103A, DEFB121, DEFB123, DEFB4A, DEPDC1, DEPDC1B, DES, DGKA, DGKQ, DHX15, DHX9, DIAPH3, DIP2C, DIXDC1, DLD, DLGAP5, DMRTC1, DMTF1, DNAAF9, DNAJC8, DNAL1, DOCK2, DOHH, DOK2, DOK3, DPCD, DPEP2, DPH7, DSG2, DSN1, DSP, DSTN, DTL, DTX2, DTX3L, DUOX1, DUOXA2, DUSP1, DYNC2LI1, E2F1, E2F2, E2F7, ECT2, EDDM3A, EFEMP1, EGR1, EHD2, EHF, EIF2S3, EIF3C, EIF3D, EIF3E, EIF3L, ELF3, ELMO3, EOMES, EP300, EP400, EPAS1, EPC1, EPC2, EPCAM, EPS8L2, ERBB3, ERCC6L, ERI1, ERMARD, ESAM, ESCO2, ESPL1, ESRP1, ESRP2, ETFA, ETS1, EVI2A, EVI2B, EVPL, EXO1, EXOSC10, EXOSC8, EXTL2, EZH2, F8A2, FAAP20, FAM133A, FAM153A, FAM156B, FAM229B, FAM24A, FAM25G, FAM76B, FAM86B2, FAM9A, FANCA, FANCD2, FANCI, FASLG, FBL, FBLN1, FBXL15, FBXL2, FBXO36, FCER1G, FCGR1A, FCGR2A, FCGR3B, FCHSD1, FCMR, FCRL1, FCRL2, FCRL3, FCRL5, FCRLA, FEN1, FERMT3, FGD2, FGD3, FGF2, FGR, FH, FHL1, FIMP1, FIRRM, FKBP10, FLNC, FMNL1, FNBP4, FOLR2, FOSB, FOXA1, FOXM1, FOXP3, FREY1, FSTL1, FTHL17, FTMT, FTO, FUBP1, FUT6, FXYD5, FXYD6, FYB1, FYCO1, GABPB1, GAGE1, GAGE12B, GAGE12D, GAGE12E, GAGE12F, GAGE12G, GAGE12H, GAGE12J, GAGE13, GAGE2A, GAGE2B, GAGE2C, GAGE2E, GAPT, GBP5, GCSAM, GFI1, GGT1, GGTLC2, GHITM, GIMAP2, GIMAP4, GIMAP5, GIMAP6, GIMAP7, GIMAP8, GINS1, GINS2, GK2, GMFG, GMIP, GMPPA, GNGT2, GOLGA6D, GOLGA6L10, GOLGA6L4, GOLGA6L9, GOLGA8A, GOLGA8F, GOLGA8J, GOLGA8Q, GOLGA8R, GON4L, GOT1, GPHRA, GPHRB, GPR171, GPR174, GPR18, GPR183, GPR65, GPRASP1, GPRASP2, GPSM3, GRAP, GRAP2, GRHL2, GSC2, GSTA1, GSTT2, GTF2H2, GTF2IRD2B, GTSE1, GUCY1B1, GYPC, GZMA, GZMB, GZMK, H1-8, H2AB3, H2AC1, H2AC19, H2AP, H2AZ1, H2BC1, H4C11, H4C15, HASPIN, HAUS6, HAVCR2, HBA1, HBA2, HBG2, HCAR2, HCK, HCLS1, HCST, HDC, HDGFL3, HEATR1, HELLS, HENMT1, HGH1, HJURP, HLA-A, HLA-B, HLA-DMA, HLA-DOA, HLA-DOB, HLA-DPB1, HLA-DQA1, HLA-DRA, HLA-DRB1, HLA-E, HLA-F, HMGCL, HMGCS1, HMMR, HNRNPA1, HNRNPA1L2, HNRNPC, HNRNPD, HNRNPH3, HNRNPR, HNRNPU, HOXA11, HOXA5, HOXA9, HOXB5, HOXB6, HOXC4, HOXC8, HOXD3, HOXD4, HOXD9, HROB, HSFX1, HSH2D, HSPA14, HSPA1B, HSPB6, HSPB7, HTN1, HYDIN, ICAM1, ICAM2, ICOS, IER2, IFI30, IFIH1, IFIT3, IFNAR2, IFNGR2, IFT140, IFT22, IFT38, IFT46, IFT81, IGFLR1, IGLL5, IGSF6, IKBKE, IKZF1, IKZF3, IL10RA, IL12RB1, IL16, IL18BP, IL18R1, IL18RAP, IL21R, IL24, IL2RA, IL2RB, IL2RG, IL38, IL4R, IL6, IL7R, ILDR1, ILF2, ILF3, INHA, INPP5D, INTS3, INTS4, INTU, IQCB1, IQCF2, IQCF5, IQGAP3, IRAG1, IRF1, IRF2, IRF3, IRF5, IRF8, IRX2, ISG20, ISLR, ITGA4, ITGAL, ITGAM, ITGAX, ITGB1, ITGB2, ITGB7, ITK, IZUMO3, JAK3, JAML, JCHAIN, JPH2, KANK2, KANSL1L, KCNMB1, KDF1, KDM2A, KDM5D, KHDRBS1, KHSRP, KIF11, KIF14, KIF15, KIF18A, KIF18B, KIF20A, KIF20B, KIF23, KIF2B, KIF2C, KIF4A, KIF4B, KIRREL1, KLHDC9, KLHL6, KLHL7, KLRB1, KMT2A, KNTC1, KPNA2, KRT18, KRTAP20-4, KRTCAP3, LAD1, LAIR1, LAMC1, LAPTM4A, LAPTM5, LAS1L, LAT2, LAX1, LCK, LCP1, LCP2, LDB3, LELP1, LGALS13, LGALS9, LGALS9B, LIG1, LILRA1, LILRA5, LILRB1, LILRB2, LILRB3, LILRB4, LIMD2, LIME1, LIMS3, LIPA, LLGL2, LMNB1, LMOD1, LOC102724197, LONRF2, LPXN, LRCH2, LRCH4, LRRC1, LRRC25, LRRC3, LRRC37A, LRRC49, LRRC72, LST1, LUC7L3, LY75, LY86, LY9, LYN, LYZL1, LYZL2, LYZL6, MACROH2A1, MAD2L1, MAGEA2B, MAGEA6, MAGEA9B, MAGEB10, MAGEB16, MAGEB6, MAGED2, MAGED4, MAGEH1, MAL2, MAN2B1, MAP4K1, MAP6, MAPK10, MARCHF1, MARVELD1, MARVELD2, MARVELD3, MASTL, MATR3, MBD1, MBTPS2, MCAM, MCM10, MCM2, MCM4, MCM5, MCM6, MCM7, MDH1, MDH2, MED1, MED15, MED23, MEI1, MEIS2, MELK, MEX3C, MFNG, MICOS13, MIPOL1, MIS18BP1, MISP, MKI67, MLKL, MMP2, MMP25, MMP9, MMRN2, MMS22L, MND1, MNDA, MOB1A, MOB3A, MPEG1, MRC1, MRGPRF, MRPL15, MRPL35, MRPS35, MS4A1, MS4A13, MS4A2, MS4A4A, MS4A5, MS4A6A, MS4A7, MSMO1, MSR1, MT-ATP6, MT-CO1, MT-CO2, MT-CO3, MT-CYB, MT-ND1, MT-ND2, MT-ND3, MT-ND4, MT-ND6, MT1G, MTFR2, MTRES1, MYBL2, MYCT1, MYD88, MYH11, MYL9, MYLK, MYO1F, MYO1G, MYO5C, MYO9B, MZB1, NACA, NAMPT, NASP, NAT10, NBPF10, NBPF11, NBPF14, NBPF15, NBPF20, NBPF6, NBPF9, NCAPD2, NCAPG, NCAPG2, NCAPH, NCF1, NCF2, NCF4, NCKAP1L, NCOA5, NDC80, NDN, NDOR1, NDUFA1, NDUFA10, NDUFA2, NDUFA8, NDUFA9, NDUFAB1, NDUFB3, NDUFB7, NDUFS6, NDUFS7, NDUFS8, NEIL3, NEK1, NEK11, NEK2, NEXN, NFKB2, NFYA, NGDN, NIBAN3, NIPBL, NKG7, NKTR, NLRC4, NLRC5, NLRP3, NME5, NME7, NMI, NOMO1, NONO, NOP58, NPHP3, NPIPA1, NPIPA3, NPIPA5, NPIPA7, NPIPB12, NPIPB5, NPIPB9, NPR3, NRSN2, NSD1, NUCLEOLIN, NUF2, NUP107, NUP153, NUP155, NUP160, NUP188, NUP98, NUSAP1, NUTM2A, NUTM2B, NXF2, NXPH3, OAS3, OCIAD2, OCLN, OGN, OOSP2, OR10J1, OR14A2, OR2A4, OR4N2, ORC1, ORC6, OSCP1, OVOL2, OXER1, P2RY10, P2RY13, P3H1, PABPC1L2B, PAGE1, PAGE3, PAN3, PAPOLG, PARP9, PARPBP, PARVG, PBK, PCDH12, PCDHB15, PCDHB7, PCDHGA2, PCDHGA5, PCDHGA6, PCDHGB1, PCDHGB6, PCLAF, PCNA, PCNX3, PCNX4, PDGFRB, PDIA6, PEG3, PERP, PFN1, PFN3, PGA5, PGM5, PHC1, PHRF1, PIK3CG, PIK3R5, PIM2, PKMYT1, PKP3, PLA2G2D, PLAAT4, PLAC8, PLCB2, PLEK, PLEKHG7, PLIN5, PLK1, PLK4, PLP1, PLPP2, PLS1, PNISR, PNMA6A, PNN, POC1A, POGLUT3, POLA1, POLA2, POLE2, POLQ, POLR2J3, POM121L12, POTEB2, POTED, POTEI, POTEM, POU2AF1, PPHLN1, PPP1R12B, PPP1R18, PPP4R3A, PPP6R1, PPWD1, PRC1, PREPL, PREX1, PRF1, PRKD2, PRM3, PRP4K, PRPF3, PRPF38B, PRR11, PRR15L, PRR23B, PRR23C, PRR23D1, PRR3, PRR30, PRRG2, PRSS16, PRSS38, PRSS8, PSMB8, PSME1, PSME2, PSTPIP1, PTAFR, PTBP3, PTGIS, PTK2B, PTPN18, PTPN20, PTPN22, PTPN6, PTPN7, PTPRC, PTPRCAP, PTPRE, PTTG1, PYCARD, PYGM, PYHIN1, R3HCC1L, RAB23, RAB25, RAB34, RAB36, RABL2A, RABL2B, RAC2, RACGAP1, RACK1, RAD51, RAD51AP1, RAD54L, RAMP2, RAN, RASA4, RASAL2, RASAL3, RASEF, RASGRP4, RASSF6, RASSF7, RASSF8, RAVER1, RBFOX2, RBM22, RBM25, RBM27, RBM39, RBM5, RBMXL3, RBMY1A1, RBMY1B, RBMY1E, RBMY1F, RBMY1J, RECQL, RELB, RESP18, REX1BD, RFC4, RFC5, RGPD1, RGPD3, RGPD8, RGS1, RGS18, RGS19, RHOG, RHOH, RHOT2, RHOXF2, RHPN2, RIMBP3, RIMBP3C, RIPK3, RMI2, RNASE4, RNASE6, RNASEH2A, RNF213, ROBO4, ROMO1, RPGRIP1L, RPL10, RPL10A, RPL11, RPL13A, RPL15, RPL18, RPL19, RPL22, RPL26, RPL27A, RPL28, RPL3, RPL30, RPL31, RPL32, RPL34, RPL35, RPL35A, RPL37, RPL38, RPL39, RPL5, RPL6, RPL7A, RPL8, RPLP0, RPLP2, RPN2, RPS10, RPS11, RPS12, RPS13, RPS15A, RPS16, RPS17, RPS19, RPS2, RPS21, RPS24, RPS27A, RPS3, RPS3A, RPS4X, RPS4Y1, RPS5, RPS6, RPS6KA1, RPS8, RPSA, RRM2, RSPH10B, RUBCNL, RUMY1, RUMY2, RUMY4, RUNX3, S100A8, S100A9, S100PBP, S1PR4, SAA2, SACK1B, SACK1E, SACK1H, SAMSN1, SASH3, SASS6, SAXO6, SCAF4, SCAND1, SCG3, SCIMP, SCML4, SCP2D1, SDC1, SDHB, SDHC, SEC61A1, SELL, SELPLG, SENP1, SENP7, SEPTIN1, SERF1A, SERPINH1, SET, SETDB1, SETX, SEZ6L2, SF3A2, SF3B1, SF3B2, SF3B4, SFPQ, SGCE, SGO1, SGO2, SH2D1A, SH2D2A, SH2D3A, SH3BGRL3, SH3BP1, SHPRH, SI, SIGLEC10, SIGLEC5, SIGLEC7, SIN3A, SIRPB2, SIRPG, SIT1, SKA1, SKA3, SLA, SLA2, SLAMF1, SLAMF6, SLAMF7, SLAMF8, SLC15A3, SLC2A3, SLC35B3, SLC35D2, SLC39A7, SLC44A3, SLX1A, SMC3, SMC4, SMCHD1, SMIM23, SMN1, SMTN, SNRNP200, SNRPB, SNRPN, SNW1, SNX20, SORBS1, SP110, SP140, SP3, SPACA7, SPACA9, SPANXA1, SPANXB1, SPANXC, SPANXN2, SPANXN4, SPATA16, SPATA31A1, SPATA31A5, SPATA31A6, SPATA31A7, SPATA7, SPC24, SPC25, SPDYE2B, SPEF2, SPEG, SPI1, SPIN1, SPINT1, SPINT2, SPMIP9, SPN, SRGN, SRPK1, SRRT, SRSF11, SRSF3, SRSF6, SRSF7, SSX2B, SSX4B, ST14, ST8SIA4, STAG1, STAP1, STAT6, STBD1, STIL, STK10, STK17B, STK4, STX16, STX19, SUCLG1, SUCLG2, SULT1A4, SUN5, SUPT16H, SUPT20H, SYDE1, SYNPO2, TACC3, TACO1, TAF1, TAGAP, TAGLN, TAP1, TAP2, TAPBP, TARDBP, TASL, TASOR, TBC1D10C, TBC1D19, TBC1D21, TBC1D3, TBC1D3B, TBC1D3C, TBC1D3F, TBC1D3G, TBX21, TBXAS1, TCF3, TCL1A, TCTN2, TEK, TEKTL1, TELO2, TEX13A, TEX28, TEX47, TFDP3, TFEC, TGFB1, TGFB1I1, TGIF2LX, TGIF2LY, THEMIS, THEMIS2, THOC1, THOC2, TIA1, TICRR, TIE1, TIGIT, TIMELESS, TIMM23, TIMP2, TIPE2, TJP3, TK1, TLR1, TLR6, TLR8, TM9SF2, TMC4, TMC6, TMC8, TMEM160, TMEM176A, TMEM202, TMEM225, TMEM236, TMEM45B, TMPRSS2, TMPRSS4, TNFRSF13B, TNFRSF17, TNFRSF1B, TNFRSF9, TNFSF13B, TNFSF8, TNPO3, TOM1L1, TONSL, TOP1, TOP2A, TOPBP1, TOR2A, TOR3A, TP53TG3, TP53TG3C, TPGS1, TPM1, TPM2, TPR, TPRX1, TPSD1, TPX2, TRAF3IP3, TRAT1, TREML2, TRIM21, TRIM29, TRIM42, TRIP13, TRMT2A, TROAP, TSHZ3, TSPAN1, TSPAN18, TSPY10, TSPY3, TSPY4, TSPY8, TSPYL4, TTC22, TTK, TTLL1, TUB, TUBA1B, TUBB2A, TUBGCP6, TYMS, TYROBP, U2SURP, UBA7, UBASH3A, UBE2C, UBE2I, UBE2T, UBR3, UGT2B15, UHRF2, UNC5D, UNC93B1, UQCR10, UQCR11, UQCRC1, UQCRC2, UQCRFS1, UQCRH, UQCRQ, USHBP1, USP1, USP11, USP4, USP9Y, USPL1, UTY, VASP, VAV1, VCY, VCY1B, VNN2, VRK1, VSIR, WAC, WAS, WDFY4, WDHD1, WDR19, WDR31, WDR35, WDR55, WDR76, WFDC11, WFS1, WIPF1, WTAP, WTIP, XAB2, XAGE1A, XAGE1B, XAGE2, XAGE5, XPO1, XRCC2, YLPM1, YTHDC1, ZAP70, ZBED4, ZBP1, ZBTB26, ZBTB47, ZC3H12B, ZCCHC13, ZFC3H1, ZFP28, ZFP36, ZFP82, ZFY, ZGRF1, ZIK1, ZMIZ2, ZMYND11, ZNF12, ZNF135, ZNF136, ZNF177, ZNF207, ZNF214, ZNF280C, ZNF335, ZNF479, ZNF543, ZNF549, ZNF557, ZNF568, ZNF667, ZNF7, ZNF740, ZNF8, ZNF800, ZNF831, ZNF84, ZNG1E, ZRANB2, ZSCAN12, ZWILCH, ZWINT

Column: 12864_2016_3062_MOESM2_ESM.xlsx-2298g_20005i-Gene_SYMBOL2
Genes (1637): AASDH, ABCA10, ABHD16B, ABI2, ABT1, ACIN1, ACOT1, ACTA2, ACTG2, ACTL9, ACTR2, ACTRT1, ACTRT2, ACY1, ADAM18, ADAM30, ADAM8, ADAP2, ADGRE2, ADGRF5, ADGRG5, ADGRL4, AEBP1, AGAP4, AGAP9, AGR2, AGR3, AIF1, AIFM1, ALOX5, ALOX5AP, AMY1A, AMY1C, ANAPC2, ANHX, ANKRA2, ANKRD20A1, ANKRD36, ANKRD49, ANKRD60, ANKZF1, ANO9, ANTXR1, ANXA8, ANXA8L1, AOAH, AOC3, AP1G2, AP1M2, APBB1IP, APOBEC3C, AQP12B, AREG, ARHGAP11A, ARHGAP11B, ARHGAP19, ARHGAP25, ARHGAP27, ARHGAP30, ARHGAP4, ARHGAP45, ARHGAP9, ARHGDIB, ARHGEF15, ARHGEF16, ARHGEF25, ARHGEF35, ARHGEF39, ARHGEF5, ARL11, ARL17B, ARL3, ARL4C, ARMCX2, ARPC1B, ARPC2, ARPC3, ARPC4, ARPC5, ARRB2, ASAH2, ASAH2B, ASF1B, ASPHD1, ASPM, ATAD3B, ATAD5, ATP5F1A, ATP5F1B, ATP5F1C, ATP5MC1, ATP5MC3, ATP5ME, ATP5MF, ATP5MJ, ATP5MK, ATP5PB, ATP5PD, ATP5PF, ATP5PO, ATP6V0C, AURKA, AURKAIP1, AURKB, B2M, B3GALT4, B3GNT3, BARHL2, BATF, BAZ1A, BBS1, BBS4, BCL11B, BCL2A1, BCL6B, BEX3, BICDL2, BIN2, BIRC5, BLK, BORA, BPIFA3, BPTF, BPY2B, BPY2C, BRIP1, BTAF1, BTBD8, BTF3, BTK, BTLA, BTN2A2, BTN3A2, BTN3A3, BUB1, BUB1B, C16orf54, C1QA, C1QB, C1QC, C1S, C1orf116, C1orf162, C1orf210, C2, C20orf173, C3AR1, C3orf38, C4A, C6orf132, C9orf152, CACTIN, CALHM6, CAMSAP2, CAND2, CAP1, CAP2, CAPN15, CAPZA1, CARD11, CARD16, CASP1, CASP2, CASP4, CASP8, CASQ2, CASS4, CASTOR2, CAV1, CAVIN1, CBLC, CCDC191, CCDC59, CCDC74A, CCDC74B, CCDC85B, CCDC88B, CCDC88C, CCER1, CCL3L3, CCL4, CCL4L1, CCL4L2, CCL5, CCM2L, CCN1, CCNA2, CCNB1, CCNB2, CCNE2, CCNF, CCR1, CCR2, CCR4, CCR5, CCR7, CCT2, CCT3, CCT4, CCT5, CCT7, CD163, CD180, CD19, CD1C, CD1E, CD2, CD226, CD247, CD27, CD28, CD2AP, CD300A, CD300C, CD300LF, CD33, CD34, CD37, CD3D, CD3E, CD3G, CD40LG, CD48, CD5, CD52, CD53, CD6, CD68, CD69, CD7, CD79A, CD84, CD86, CD8A, CD8B, CD96, CDC16, CDC20, CDC25C, CDC42BPG, CDC45, CDC50B, CDC6, CDC7, CDCA2, CDCA3, CDCA5, CDCA8, CDCP1, CDH5, CDK1, CDK12, CDK20, CDKN3, CDS1, CDT1, CDY1, CDY1B, CDY2A, CELA2A, CELA3B, CENPA, CENPE, CENPF, CENPH, CENPI, CENPK, CENPM, CENPU, CENPW, CEP135, CEP55, CEP78, CEP95, CETN1, CETN2, CFAP36, CFC1B, CFHR1, CFL1, CGAS, CGB5, CGB8, CGN, CHEK1, CHFR, CHMP4C, CIITA, CIMAP3, CIP2A, CISD1, CKAP2, CKAP2L, CKLF, CKMT1B, CLDN4, CLDN7, CLEC12A, CLEC14A, CLEC17A, CLEC18C, CLEC4A, CLEC7A, CLIC1, CLK2, CLSPN, CMKLR1, CMTM3, CNN1, CNOT10, CNOT9, CNR2, CNTRL, COL14A1, COL1A1, COL1A2, COL3A1, COL4A1, COL4A2, COL4A3, COL5A1, COL5A2, COL6A1, COL6A2, COL6A3, COPB2, COPG1, COPS7B, CORO1A, CORO7, COX4I1, COX5A, COX5B, COX6B1, COX6C, COX7B, COX7B2, COX8A, CPA3, CPLANE1, CPLX2, CPSF7, CR1, CR2, CRB3, CREBZF, CRLF3, CRTAM, CRTAP, CSF1R, CSF2RA, CSF2RB, CSGALNACT2, CSK, CSNK1G1, CSRNP1, CSRP1, CST7, CST8, CST9L, CT45A1, CT45A2, CT45A3, CT45A5, CT47A1, CT47A10, CT47A11, CT47A12, CT47A2, CT47A3, CT47A4, CT47A5, CT47A8, CT47A9, CT47B1, CTAG1A, CTAG1B, CTAGE15, CTAGE6, CTAGE8, CTLA4, CTNND1, CTRB2, CTSS, CTSW, CXCR1, CXCR2, CXCR3, CXXC1, CYBB, CYC1, CYCS, CYLC1, CYP2C19, CYP2C9, CYRIB, CYSLTR1, CYTH1, CYTH4, CYTIP, CYYR1, DAZ1, DAZ2, DAZ4, DCAF16, DDT, DDX39A, DDX47, DDX55, DEFA1B, DEFA3, DEFB103A, DEFB121, DEFB123, DEFB4B, DENND1C, DENND2D, DES, DHX15, DHX9, DIAPH3, DKC1, DLGAP5, DMRTC1B, DMTF1, DNAAF19, DNAJB5, DNAJC9, DNMT1, DOCK2, DOHH, DOK2, DOK3, DPAGT1, DPCD, DPEP2, DSN1, DTL, DTX3, DTX3L, DUOX2, DUOXA1, DYNC2H1, DYNC2LI1, DZIP3, E2F1, E2F4, E2F7, ECI1, ECT2, EDRF1, EFCAB6, EFCAB7, EFEMP2, EHF, EIF1AY, EIF2S3B, EIF3CL, EIF3K, ELF1, ELF3, ELK3, ELMO3, EOMES, EPC2, EPCAM, EPS8L1, EPS8L2, EPS8L3, ERBB3, ERCC3, ERCC6L, ERI1, ESAM, ESCO2, ESPL1, ESRP1, ETS1, EVA1B, EVI2A, EVI2B, EWSR1, EXO1, EXOSC10, EXTL2, EZH2, F2RL1, F8A2, FAAP100, FAM111B, FAM156A, FAM193B, FAM229B, FAM24A, FAM25G, FAM3D, FAM47A, FAM47E-STBD1, FAM86B1, FAM9A, FANCA, FANCD2, FANCG, FANCI, FASLG, FBL, FBN1, FBXL15, FBXL2, FBXL6, FBXL7, FBXO36, FBXW5, FCER1G, FCHSD1, FCMR, FCRL1, FCRL2, FCRL3, FCRL5, FCRL6, FCRLA, FEN1, FERMT3, FGD2, FIMP1, FKBP10, FLI1, FLNC, FMNL1, FNBP4, FOLR2, FOS, FOSB, FOXM1, FPR1, FPR3, FREY1, FSTL1, FTHL17, FTMT, FUBP1, FUT2, FUT3, FXYD5, FYB1, GABPB1, GAGE12B, GAGE12C, GAGE12D, GAGE12E, GAGE12F, GAGE12G, GAGE12H, GAGE12I, GAGE12J, GAGE13, GAGE2B, GAGE2C, GAGE2D, GAPT, GBP4, GBP5, GCSAM, GEN1, GFI1, GGT6, GGTLC2, GHITM, GIMAP1, GIMAP4, GIMAP5, GIMAP6, GIMAP7, GIMAP8, GINS1, GINS2, GK2, GLIS2, GMEB1, GMFG, GMIP, GNG11, GNG2, GNGT2, GOLGA6C, GOLGA6L10, GOLGA6L19, GOLGA6L9, GOLGA8B, GOLGA8G, GOLGA8H, GOLGA8J, GOLGA8O, GOLGA8R, GOLGA8S, GON4L, GPHRB, GPN1, GPR135, GPR171, GPR174, GPR18, GPR183, GPR39, GPR65, GPSM3, GPX8, GRAP2, GRAPL, GRHL2, GRK2, GRK6, GSDMD, GSTA2, GSTT2B, GTF2H2C, GTF2IRD2, GTSE1, GUCY1A1, GZMA, GZMB, GZMK, H1-8, H2AB2, H2AC1, H2AC19, H2AP, H2AZ1, H2BC1, H4C12, H4C14, HAAO, HASPIN, HAUS3, HAUS5, HAUS6, HBA1, HBB, HBG1, HCAR3, HCK, HCLS1, HCST, HDGFL3, HEATR1, HELB, HELLS, HGH1, HJURP, HLA-A, HLA-B, HLA-DMA, HLA-DMB, HLA-DOA, HLA-DOB, HLA-DPA1, HLA-DPB1, HLA-DQA1, HLA-DRA, HLA-DRB1, HLA-DRB5, HLA-E, HLA-F, HM13, HMGB2, HMGCR, HMGCS1, HMGN1, HMGN2, HMMR, HNRNPA1L2, HNRNPD, HNRNPH1, HNRNPR, HNRNPU, HOXA10, HOXA6, HOXB3, HOXB5, HOXB7, HOXC4, HOXC6, HOXD4, HOXD8, HOXD9, HSFX2, HSH2D, HSPA12B, HSPA14, HSPA1A, HSPB7, HTN3, HYDIN, ICAM1, ICOS, IFI30, IFIT2, IFNAR2, IFT140, IFT22, IFT38, IFT46, IFT70A, IFT81, IGFLR1, IGLL5, IGSF6, IKBKE, IKZF1, IKZF3, IL10RA, IL12RB1, IL16, IL17RB, IL18BP, IL18RAP, IL2RB, IL2RG, IL4R, IL7R, ILF3, ILK, INPP5D, IQCB1, IQCF2, IQCF5, IQCK, IQGAP3, IRF1, IRF3, IRF4, IRF5, IRF6, IRF8, ISG20, IST1, ITGA4, ITGAM, ITGAX, ITGB1, ITGB2, ITGB7, ITK, IZUMO3, JAM3, JAML, JCHAIN, JPH2, JUNB, KANK2, KANK3, KCNA3, KCNMB1, KDF1, KDM2A, KDR, KIF11, KIF14, KIF15, KIF18A, KIF18B, KIF20A, KIF20B, KIF21B, KIF23, KIF2B, KIF2C, KIF4A, KIF4B, KIFC1, KIRREL1, KLHDC9, KLHL6, KLRB1, KLRK1, KNL1, KNTC1, KPNA2, KRT19, KRT8, KRTAP20-4, KRTCAP3, LAD1, LAIR1, LAPTM5, LAT, LAT2, LAX1, LCK, LCP1, LCP2, LDB3, LELP1, LEMD3, LGALS9, LGALS9C, LHFPL6, LIG1, LILRA1, LILRA2, LILRA5, LILRA6, LILRB1, LILRB2, LILRB3, LILRB4, LIMD2, LIME1, LIPK, LMNB1, LMOD1, LNP1, LOC102724197, LPAR2, LRCH2, LRRC1, LRRC25, LRRC32, LRRC37A2, LRRC72, LRRIQ1, LST1, LTB, LY6G5B, LY86, LY9, LYN, LYZL1, LYZL2, LYZL6, MACC1, MAD2L1, MAGEA2, MAGEA3, MAGEA9, MAGEB10, MAGEB16, MAGEB3, MAGEB6, MAGED4B, MAGEE1, MAGEH1, MAGI2, MAN2B1, MAP3K8, MAP4K1, MAP6, MAP7, MAP9, MARF1, MARVELD1, MARVELD2, MCM10, MCM3, MCM4, MCM6, MCM7, MCRIP2, MDH1B, MDH2, MED1, MEI1, MEIS1, MELK, METTL3, MEX3C, MFNG, MFSD6L, MGA, MILR1, MIPOL1, MIS18BP1, MITF, MKI67, MLKL, MMP2, MND1, MNDA, MOB1A, MOB3A, MORN2, MPEG1, MRC1, MRGPRF, MRPL12, MRPL41, MRPS16, MS4A1, MS4A13, MS4A2, MS4A4A, MS4A5, MS4A6A, MS4A7, MSL2, MSRB3, MT-ATP6, MT-CO1, MT-CO3, MT-CYB, MT-ND1, MT-ND2, MT-ND3, MT-ND4, MT-ND4L, MT-ND5, MT1H, MTBP, MTCL2, MTF2, MTFR2, MTX2, MUC17, MUC2, MXRA8, MYBL2, MYCT1, MYD88, MYH11, MYO1F, MYO1G, MYO9B, MYOCD, MYSM1, MZB1, NACA, NAP1L3, NASP, NAT10, NBEA, NBPF10, NBPF15, NBPF20, NBPF4, NBPF9, NCAPD2, NCAPG, NCAPG2, NCAPH, NCF1, NCF2, NCF4, NCKAP1L, NCOA5, NDC80, NDN, NDOR1, NDUFA1, NDUFA13, NDUFA2, NDUFA6, NDUFA9, NDUFB10, NDUFB3, NDUFS6, NDUFS7, NDUFS8, NECTIN4, NEIL3, NEK1, NEK11, NEK2, NELFA, NEMP1, NEXN, NFAM1, NFATC2IP, NIBAN3, NIPBL, NKG7, NKTR, NLGN2, NLRC5, NME5, NME7, NMI, NOB1, NOL6, NOLC1, NOMO2, NONO, NOP58, NOTCH4, NPAT, NPIPA2, NPIPA3, NPIPA5, NPIPA7, NPIPB11, NPIPB2, NPIPB5, NPIPB6, NPIPB9, NRAS, NRROS, NRSN2, NRXN1, NSMCE3, NUF2, NUMA1, NUP107, NUP153, NUP155, NUP210, NUSAP1, NUTM2D, NUTM2E, NXF1, NXF2B, OAS2, OBSL1, OCLN, OGN, OLFML3, OMD, OOSP2, OR10J1, OR14A2, OR2A4, OR2A7, OR4N2, OR7E24, ORC1, ORC6, OSCP1, OVOL2, P2RY10, P2RY13, PABPC1L2A, PABPC5, PAGE1, PAGE3, PAN3, PAPOLG, PARP14, PARP15, PARPBP, PARVA, PARVB, PARVG, PAX5, PAXBP1, PBK, PBRM1, PCDH12, PCDH18, PCDHB12, PCDHGA3, PCDHGA4, PCDHGA5, PCDHGA6, PCDHGB2, PCDHGB7, PCLAF, PCNA, PCNX3, PDCD11, PDCD1LG2, PDGFRB, PDIA6, PDZRN3, PEG3, PEX39, PFN3, PGM5, PHIP, PIK3CD, PIK3CG, PIK3R5, PIM2, PKD2, PKMYT1, PKP3, PLA2G2D, PLCB2, PLEK, PLEKHG7, PLK1, PLK4, PLN, PLS1, PNISR, PNLIP, PNMA6A, PNMA8A, PNN, POC1A, POC5, PODN, POGLUT3, POLE2, POLG2, POLQ, POLR2G, POLR2L, POM121L12, POT1, POTEB, POTED, POTEG, POTEJ, POU2AF1, PPIB, PPP1R18, PPWD1, PRC1, PREPL, PRF1, PRICKLE2, PRIM1, PRKD1, PRM3, PROM2, PRP4K, PRPF3, PRPF38B, PRPF39, PRPF8, PRR15L, PRR23B, PRR23C, PRR23D2, PRR27, PRR30, PRRC2C, PRRG2, PRRG4, PRSS16, PRSS38, PRSS58, PRSS8, PSIP1, PSMB8, PSMB9, PSME2, PSTPIP1, PTAFR, PTGIS, PTK2B, PTPN20, PTPN22, PTPN6, PTPN7, PTPRB, PTPRC, PTPRCAP, PTPRE, PTTG1, PWP1, PYHIN1, QRICH1, RAB25, RABL2A, RAC2, RACGAP1, RACK1, RAD51AP1, RAD54L, RAMP2, RASA4B, RASAL3, RASEF, RASSF7, RAVER1, RBBP8NL, RBM12, RBM25, RBM26, RBM27, RBM39, RBMX, RBMXL3, RBMY1A1, RBMY1B, RBMY1D, RBMY1E, RBMY1J, RCC1, RDM1, RECK, RELB, RFC4, RGL4, RGPD1, RGPD4, RGPD6, RGPD8, RGS18, RGS19, RHOG, RHOH, RHOT2, RHOXF2B, RHPN2, RIMBP3, RIMBP3B, RIOK1, RIPK3, RIPK4, RMI2, RNASE4, RNASE6, RNASEH2A, RNF138, RNF180, RNF213, ROBO4, ROMO1, RPL10, RPL10A, RPL11, RPL13A, RPL15, RPL17, RPL19, RPL22, RPL26, RPL27A, RPL28, RPL3, RPL30, RPL32, RPL34, RPL35, RPL35A, RPL39, RPL4, RPL41, RPL5, RPL7A, RPL8, RPLP0, RPLP2, RPN1, RPS10, RPS11, RPS12, RPS13, RPS14, RPS15A, RPS16, RPS17, RPS18, RPS19, RPS2, RPS21, RPS24, RPS27A, RPS29, RPS3, RPS3A, RPS4X, RPS4Y1, RPS5, RPS6, RPS6KA1, RPS7, RPS8, RPSA, RPSA2, RRAGA, RRM2, RSBN1L, RSL1D1, RSPH10B2, RTL6, RTL8C, RTP4, RUMY1, RUMY2, RUMY4, RUNX3, RUSC2, S100A12, S100A14, S100A9, S100PBP, S1PR4, SAA1, SAAL1, SACK1B, SACK1E, SACK1H, SAMD9L, SAMSN1, SASH3, SASS6, SCAF4, SCAF8, SCAND1, SCD5, SCIMP, SCML4, SCP2D1, SDHB, SDHD, SECTM1, SELL, SELPLG, SENP1, SEPHS2, SEPTIN1, SERF1B, SETD2, SF1, SF3B1, SFPQ, SGCB, SGO1, SGO2, SH2D1A, SH3BGRL3, SH3BP1, SHISA4, SHKBP1, SHPRH, SIGLEC10, SIGLEC5, SIGLEC7, SIN3A, SIRPB2, SIRPG, SIT1, SKA1, SKA3, SLA, SLA2, SLAMF1, SLAMF6, SLAMF7, SLAMF8, SLC15A3, SLC16A2, SLC2A14, SLC44A3, SLC44A4, SLCO2B1, SLFN11, SLFN12L, SLIRP, SLX1B, SMARCAD1, SMC4, SMIM22, SMIM23, SMN2, SMPDL3B, SMTN, SNRNP200, SNURF, SNX20, SOCS3, SP110, SP140, SP140L, SPACA7, SPACA9, SPANXA1, SPANXB1, SPANXC, SPANXN2, SPANXN4, SPATA31A1, SPATA31A7, SPC24, SPC25, SPDYE2, SPI1, SPIN1, SPINT1, SPINT2, SPMIP9, SPN, SPPL2C, SREK1, SRGN, SRSF10, SRSF11, SRSF2, SRSF3, SS18, SSRP1, SSX2, SSX4, ST14, ST8SIA4, STAP2, STIL, STK10, STK11IP, STK17B, STK3, STK4, STON1, STX16, STX19, SUCLG1, SULT1A3, SUN5, SUPT16H, SUPT20H, SUZ12, SYK, SYNPO2, TACC3, TACO1, TAGAP, TAGLN, TAP1, TAP2, TAPBP, TASL, TASOR, TBC1D10C, TBC1D19, TBC1D21, TBC1D3, TBC1D3B, TBC1D3C, TBC1D3F, TBC1D3H, TBX21, TBXAS1, TCEAL1, TCERG1, TCTN1, TCTN2, TEAD1, TEK, TEKTL1, TENT2, TERF2IP, TET3, TEX10, TEX13A, TEX28, TEX47, TFDP3, TFEC, TGFB1, TGFB1I1, TGIF2LX, TGIF2LY, THEMIS, THEMIS2, THOC1, TIA1, TIAL1, TICRR, TIFAB, TIGIT, TIMELESS, TIMM23B, TIPE2, TJP1, TLCD5, TLR1, TLR10, TLR6, TLR7, TLR8, TM9SF2, TMC4, TMC6, TMC8, TMCO1, TMEM125, TMEM17, TMEM176B, TMEM184A, TMEM202, TMEM225, TMEM231, TMEM236, TMEM245, TMEM247, TMEM45B, TMEM9, TMPRSS2, TMSB4Y, TNFRSF13B, TNFRSF17, TNFRSF1B, TNFSF13B, TNFSF14, TNFSF8, TNP2, TONSL, TOP2A, TOPBP1, TOR3A, TP53TG3B, TP53TG3C, TPGS1, TPM1, TPM2, TPRX1, TPSAB1, TPX2, TRA2A, TRA2B, TRAF3IP3, TRAPPC10, TRAT1, TREML2, TRIM34, TRIM4, TRMT13, TROAP, TRPV2, TRRAP, TSPY1, TSPY10, TSPY4, TSPY8, TSPYL4, TTC14, TTC8, TTK, TTLL3, TUB, TUBA1C, TUBB2B, TUBGCP6, TWSG1, TXNDC8, TYK2, TYMS, U2SURP, UBA52, UBA7, UBASH3A, UBE2C, UGT2B17, UHRF2, UNC93B1, UPK3BL1, UQCC3, UQCR11, UQCRFS1, UQCRH, UQCRQ, USHBP1, USP1, USP51, USP7, UTP14C, UTY, VASP, VAV1, VCY, VCY1B, VDAC1, VNN2, VPS4B, VSIR, WAS, WASHC2A, WASHC2C, WDFY4, WDHD1, WDR31, WDR35, WDR43, WDR46, WDR55, WDR73, WDR76, WFDC11, WIPF1, WTAP, XAGE1A, XAGE1B, XAGE2, XAGE5, XPO1, XRCC2, YWHAB, ZAP70, ZBED5, ZBP1, ZBTB17, ZBTB26, ZC3H12D, ZC3H18, ZC4H2, ZCCHC13, ZCCHC24, ZFC3H1, ZFP14, ZFP28, ZFP36, ZFP82, ZFY, ZIK1, ZKSCAN7, ZKSCAN8, ZMIZ2, ZMYM3, ZNF101, ZNF134, ZNF135, ZNF146, ZNF177, ZNF202, ZNF214, ZNF224, ZNF285, ZNF317, ZNF318, ZNF335, ZNF34, ZNF366, ZNF415, ZNF454, ZNF479, ZNF512, ZNF568, ZNF594, ZNF598, ZNF667, ZNF677, ZNF7, ZNF740, ZNF8, ZNF829, ZNF83, ZNF831, ZNF841, ZNF865, ZNG1F, ZRANB2, ZSCAN18, ZWILCH, ZWINT, ZYG11B
